Paper: PMC8980049 (part 1 of 3)
Gene lists read by software from the paper's tables and supplementary files (Rummagene). Names were converted to human gene symbols, whatever the organism studied; row order is not kept.

Column: 41467_2022_29400_MOESM9_ESM.xlsx-SE-GeneID; 41467_2022_29400_MOESM9_ESM.xlsx-SE-geneSymbol
Caption: adenocarcinoma (COAD), glioblastoma multiforme (GBM), liver hepatocellular carcinoma (LIHC), and stomach adenocarcinoma (STAD) (Fig. **6**)  Supplementary Data 6
Genes (852): EHBP1 CCDC91 LAMTOR4 DYSF SLC16A14 BOK TPRA1 GSKIP CAB39L LYSMD1 METTL26 BOLA3 HTD2 RCOR3 POLR2H DENND5A KDM1A PTBP2 PACRGL MUTYH FLOT2 FBXO41 ANKRD11 CD4 TPM1 ZNF852 EPB41L2 CC2D2A CAMK2D MECOM MRPL9 EPB41L5 BRD1 UBE2G1 ASAP2 EXOSC8 GALNT7 MRPL55 FIP1L1 FGFR3 CTNND1 KLC1 DCLRE1C MACROH2A1 MPHOSPH9 NDRG2 SMARCD1 WDR90 COA1 ADGRE5 MEIS2 TTC7B NOP56 SULF2 TEX264 SMARCC2 STARD5 ZNF138 CTTN LPP MACF1 PPRC1 BLTP2 PCNX1 ZSCAN25 NFATC3 IQCE CROCC RPS16 GPR176 VAPB TFDP2 ADAT1 HM13 RBCK1 SREK1 LPGAT1 TRIP10 UBN2 NFYC AMPD2 ZNF875 ITGB1BP1 RAP2C FGFR1OP2 UBAP2L DZIP1 CALD1 RHOT1 N4BP2L2 NRM IL32 SUN1 FXR1 GALE PHF19 TPD52L2 DST NR4A1 NDST1 SNRPA1 CLASP1 FPGT-TNNI3K TACC1 PSTPIP1 MYO18A TUG1 ATP5MJ EIF3H PTPN4 PRDX5 KANK2 XPO6 PHKA2 ANKMY1 BLVRB DAB2IP NGLY1 ZFAT ARAP1 PPP6R3 PTS RPGR LRRK1 TCAIM IPO9 POM121 STRADA ZNF326 GALK1 RBIS MAPK13 PPP1R35 TMEM141 SLC29A1 ENTR1 RELCH ZNF195 DDR1 TAPT1 PGAP3 TCTN3 LRRC23 MSANTD3 VCL ATP9A OAZ1 ZNF688 SNRPE RBM39 STX16 MAP4K4 DNMT3A AFMID SRRM2 ZSCAN20 UBE2D3 SIM2 TAF6 PIP4K2C ZNF530 HMOX2 AMPD3 RASGRP1 PHF14 TMEM120B TSPO RAB34 NUMA1 ATP2B4 PLEKHG4 TJAP1 PSMG1 GPR157 SMAD1 RC3H2 MRPL2 PLCB3 ZNF565 GARNL3 NACA ZNF839 ZNF79 MRPS18C AHCTF1 CFLAR CNOT2 IMMT CTBP1 ZZZ3 ISOC2 GUCD1 ARHGAP10 PAIP1 IKBKB PLAGL1 PEX26 TUFT1 TBL1X ZNF26 ZDHHC3 ZBTB7B BTN3A2 NECAP1 POLD4 BACC1 SREK1IP1 TANK ATG4D PLSCR3 FAM222B PREPL USF2 COL6A3 MAPKAP1 ZNF148 CPT1B RCC1 TMEM260 DMTN MMS19 MADD HNRNPA3 ACTR3B REC8 SEZ6L2 ATPSCKMT NUMB GOLGA2 FANK1 TMEM126A CD79B ZNF140 SERPINB1 SMTN IRAK4 SEMA4F MYL6 DNM1 CDK5RAP2 TBC1D15 EHF CAST PFAS NMRK1 MRPL33 CAMKK1 FRMD8 YIF1A RFFL FLNA SPAG9 TMEM50B COP1 IMMP2L KIAA1191 GIGYF2 APBB2 TSC22D3 ACTMAP PPP4R3B MINK1 IKBKE RIC8B ZNF207 SUGP2 MICAL3 ANKHD1-EIF4EBP3 INIP SP110 ADD3 PIP5K1C USP54 TBL1XR1 FN1 PLXNB1 ATP7A TSC2 CFAP44 ZNF782 GSE1 CEP131 SMAD6 MFSD11 TMEM164 SPTAN1 BCAT2 PPFIBP1 TRAPPC2L ARL16 MINDY1 DMPK ECHDC2 TNC YIPF1 MYH14 PLEKHG3 OXA1L SLC10A7 KCTD9 MAP4 SCRIB UNK MICA PIEZO1 TGIF1 COX11 MET PKD1 ZFX TMUB2 PTCH1 ODF2L FCGRT EVA1C ZNF317 EIF3I ELOC DOCK5 FAM120C CEP164 ADIRF TFPI STT3B ZNF74 ARHGAP27 SRSF11 SUCO CAMLG ZNF514 PAQR5 DRAM2 CD164 ZKSCAN5 ASPN DECR1 TEAD2 FBLN2 VLDLR TACC2 CASP8 PPIE POLE2 ADGRL2 PARD3 DGKA EIF5A COPE SLC4A2 CASK SLC4A7 B3GALNT1 ZNF273 FBXW11 ALG3 CENPS-CORT ABCC5 RPS24 ZNF7 PI4KB ZNF586 GTPBP8 TMEM14A DAG1 MUC1 CCDC163 TANGO2 DENND6B NDUFC1 PKM DBNDD2 SRSF6 PRMT2 BKGD MAP2K3 TSLIG1 CENPN EFHD2 BCS1L SYNCRIP HIBCH SCAMP3 SORBS2 BIRC6 GRB10 PHYKPL PAK4 SLAIN2 FLAD1 NQO2 NTAN1 SREBF2 FAM131A BECN1 KRTCAP2 RNF121 POLR1C FAM168B FKTN STAT6 SLC22A17 CCDC57 ZFAND6 MKNK1 PARP6 DEF8 MPDU1 ATXN7L1 APBB3 FYN RAF1 NSL1 HNMT IFT52 ODF2 WIPF1 PTPN3 NAP1L1 BBS9 ZNF263 SLC66A2 RABAC1 PLEC STOML1 ARHGAP44 METTL23 CDC42SE1 VPS13B RAPGEF2 CAPN15 DGLUCY POLDIP3 SLC50A1 TRAPPC9 PRKX TMEM138 ZNF490 PWWP3A ITGB4 PLSCR1 ADGRG1 LRRCC1 DNAJC13 FNBP4 ZC3H4 COL13A1 SRSF10 ZNF384 POLM MYCBP2 URI1 ANKRD65 RILPL1 DENND1A PASK ANKRD36B CLK1 MDM4 PKP4 PCGF5 GPCPD1 FNIP2 COL16A1 DENND2B FAM13B FAT1 HPS1 RWDD3 TMEM42 DMD VPS37A NMT2 HMCES MFGE8 PFDN5 PPHLN1 DYNC1I2 SMPD4 GALK2 KHK GOLM2 MLKL STXBP5 ITGA7 TESK1 CRACR2B TLK2 ALG9 ACIN1 MORF4L2 CKB PLEKHA1 GOLGA4 TM9SF4 ZC3H11A ACLY GRAMD1A D2HGDH PRPF40B RHOQ ENTPD2 DUS4L THEM4 PEX2 HSP90AB1 TNIK SENP6 SNX30 CELF2 PNISR PTPRF CD44 CRAMP1 GIPC1 CRTC1 ADCK1 TCOF1 MYH11 CENATAC CBY1 CENPO C1RL ZMYM4 ADGRG6 EPB41 MATR3 SLC35D2 RABGEF1 RPS9 CBLB LRRFIP1 HARS2 BCOR TMEM230 PCSK4 MCF2L TCEANC ACTN1 EPN1 RNF146 LCOR CEP57L1 AOPEP IL17RE ATAD3B PGAP2 SVIL ELF1 NT5C2 NFIX SPNS1 PSME3IP1 LRIF1 HLCS TCEAL9 SS18L1 RASGRP3 NAAA DMKN COX20 TOB1 MKNK2 WASHC2C ADA TMPO RPL32 GAPVD1 RPRD2 ANO8 FKBP2 SIPA1L1 FGFR2 TEPSIN TNFRSF14 MEAF6 DAP3 TMEM184B DENND3 PROSER3 PIGF PELO CST3 TCF7L2 LAS1L HSF2 SLC10A3 TUT7 ACADM PHB2 SLTM ADGRL1 TLN1 RFX3 LTAP1 ARPC2 IDH3B TRNT1 ARPC4-TTLL3 SUMF2 CCND3 TRMT2B PARPBP AP1S2 L3MBTL1 AUP1 CPEB2 MBNL1 STK25 PPP1R12B ZNF761 AKT1S1 TSTD1 PSD4 CLK3 ACSF3 NADK CCDC30 GLYR1 KMT5B DCAF16 RNF181 ELOF1 RFXANK FNBP1 MTCL1 TBC1D5 FAM13A SYNJ2 GORAB SCAMP5 TNS1 ANGEL1 OCIAD2 SNRPB EPM2A PALM SLC24A1 NEK6 EDEM2 TLE1 UBXN11 CLSTN1 SUPT5H SERP2 YDJC AGO4 EIF4H SMAD9 AFG1L MROH1 AP2B1 ARL6IP6 CGREF1 CRCP NIPA2 HNRNPF YPEL5 LTBP3 CUX1 TCF20 CUL7 RABEPK BORCS8-MEF2B KIF27 SIX5 ZNF615 UPRT HELQ CD47 PDLIM7 BCL2L1 CDC25B PUM2 RERE MTA1 LSR IMMP1L DPY19L4 POLB CP TRNAU1AP GCKR GABBR1 TASOR2 ADNP SELENOF RAB25 SERPINH1 CDC42BPB ATP5MF MATCAP1 SLC25A16 SENP1 PPP2R2D PLD1 MYL9 SLAMF7 COMMD6 ZNF112 MYO15B SH3BP1 KRABD4 ARHGEF10 BAG6 LRRC37B INVS CAMKK2 ZNF600 NUDT22 PET100 ZNF385A KIF13B LTBP4 FHL2 INPP5K PDE4DIP PPP1R12A HIRIP3 THSD4 GTF2H2C PYROXD2 CNDP2 LIMS1 MTX1 ENDOV DNM1L RWDD2B APTX MBNL2 MR1 DHDH DLG1 MPI PRMT7 TEX261 SMG7 HSPG2 RPLP2 PDCD10 KIF21A TAF1D MMAB GTF2I IQCK EMC10 NEXN ABI3BP TMEM150A TXNL4A CUL9 STARD3 SPOP PYCARD TMEM120A ACSL3 JOSD2 FBXO25 SCAP CLASP2 CDPF1 IRF3 SHF DRC12 COASY LYRM1 ACOT11 ADARB1 TTC3 ANKAR CADPS2 POC5 NFE2L1 NBR1 SEC31A HMGN3 KIAA1217 TMEM8B SORBS1 LRRC14 RBM41 ZMYM2 DCAF10 PNPO COX4I2 RCE1 ZMYM5 ARRB1 HOMEZ BLTP1 DGKQ BRD8 CCDC88A WIZ RIPK2 MEI1 BCL2L12 CSAD HR NCAPG2 ADAM15 DCTD TPD52L1 CENPX TKFC MPRIP WNK2 FAM24B PPFIA1 LDB1 ZSCAN32 PLTP UQCRH SCAF8 AGBL5 TOR2A TCIRG1 IL36R LSM12 ANKRD12 REPS1 SLC60A1 BRD10 THUMPD2 DERPC PLAC8 SCMH1 VEZF1 TAPBP TM6SF1 CIRBP OXR1 ERC1 ENTPD6 PQBP1 NAXD THYN1 PMF1 DHX30 SLC2A8 PRICKLE3 PLA2G15 UPP1 ASCC2 TMEM177 ERMARD PTK2 ZFP41 NAP1L4 SLC25A25 DDX42 TMBIM1 CACNA1H

Column: 41467_2022_29400_MOESM9_ESM.xlsx-MXE-GeneID; 41467_2022_29400_MOESM9_ESM.xlsx-MXE-geneSymbol
Caption: adenocarcinoma (COAD), glioblastoma multiforme (GBM), liver hepatocellular carcinoma (LIHC), and stomach adenocarcinoma (STAD) (Fig. **6**)  Supplementary Data 6
Genes (389): HSF1 TANK MLLT10 FAM135A VEGFB PWWP3A PRMT1 DCAF10 GCOM1 WNK2 LY75-CD302 TMBIM6 DEAF1 ZNF664 RAD54L2 NAALADL1 SLC29A1 SVIL FOXP1 EHBP1L1 TMBIM4 ITGB4 PI4KB ANKRD12 BCL9 DZIP1 TTC7B H2AZ2 PRR5L GNB1 FLOT2 NELFA WBP1 INPP5K ACER2 TANGO2 DCLRE1C HDLBP CAMTA2 HNMT FLT3LG SLC2A9 MINDY1 PKP4 FOXRED1 MAST4 NAPB SEPTIN7 KCNK6 UROS DERPC CPNE1 SERPINB1 ARB2A SULF2 VPS29 TECPR1 CASK ZNF384 PARPBP SETD2 SLC60A1 LIN7B SP110 CCND3 PLPP5 KIF27 PDLIM7 NBPF19 TBC1D9B ZNF611 SLMAP ZC3H11A NOP56 CAPN15 ZDHHC7 UCKL1 PALM2AKAP2 GGT5 EMP2 PIGQ SCAF11 ISOC2 ELMOD3 COX4I1 PDE5A CTIF FGFR2 SP2 RFXANK LMO7 PRDM5 STX16 SLC9D1 ADAMTS9 VAPB YPEL5 ZMYM5 CNOT1 ZNF26 MDC1 SEC13 VMP1 ATG9A ARHGEF40 FAM168B FOXO3 INIP AFMID PTPN21 MTCL1 PHF19 INTS13 MDM4 PDXDC1 RALY GABARAPL1 TACC2 ELF1 PCNX1 LSR COL5A1 SPTBN1 CHN1 COL6A3 HPS1 ZNF875 DMTF1 ZNF138 ARHGAP21 CRAT SYNJ2BP-COX16 MPHOSPH9 TPRA1 REC8 TMEM234 ZNF428 CLHC1 SLC25A39 GOLGA4 NDST1 RECQL5 TMEM179B METTL26 ABCC5 SEZ6L2 EIF4G1 KIAA1217 BCS1L FAT1 PIGF D2HGDH MACROH2A1 DAD1 UQCR11 MEAF6 PFKL SORBS1 VEZT NPRL3 PRRT1 SENP6 PGAP3 SCO2 LMF2 MAP2K3 POM121 RCOR3 ZNF573 SLC22A17 ADAMTSL5 MICOS10 FHL3 PTK2 MYL6 TPM2 ARHGEF3 CACNA1C TMEM134 ABR METTL2B SMIM7 MIER2 PUM2 TPM4 ZNF263 CREM LSP1 PHKA2 EXOC7 RBCK1 REPIN1 KIFC3 ITGA7 FRMD8 RNF146 WDR45B THRAP3 STK36 SGMS1 MYH11 MTRF1 CTTN ZFX AKT1S1 CD200 WIZ PTPN2 CEP57L1 SCYL1 CALD1 COA1 HNRNPF ADGRG1 AHCYL2 LRRFIP2 PLCB3 TPM1 TCAIM RER1 COX11 OLFM2 PPP1R12B NUMA1 FBXO41 BRD1 RBM41 TBC1D5 CHTF8 ZFTA GSN MYLK LPP CFLAR PHACTR4 GUCD1 LIN54 TNPO3 ZNF687 LRP5 BLTP1 TAF6 NUDCD3 ANAPC2 TNRC18 CST3 ELOF1 EPB41 TIAL1 TMEM138 GUK1 COPS5 ENTR1 AKAP1 PDCD10 ZNF133 ABI3BP COMMD6 TSLIG1 LHPP GORAB CTBP2 HNRNPA3 ISCU ABHD14A-ACY1 ACIN1 GIGYF2 RPL8 SFXN4 R3HDM2 DENND1A RBPMS RANGAP1 DUS4L COP1 TXNDC11 POLL HR KDM1A DHX30 PACSIN2 AGPAT3 ARHGEF4 BRD9 CD44 LAMA3 NFATC3 ATP2B4 ST7L GGCX MAPKAP1 TMBIM1 EEF1D OGDH PPP1R12A MOK PHOSPHO2 TRIM26 SMTN ANXA11 ADAMTS13 PSME3IP1 EPB41L2 TTC23 ADD3 NEDD8 KANK2 POLRMT MYH14 ADAM15 PPP4R3B AKIP1 TMUB2 ANAPC16 EIF4A2 GALK2 CELF1 HNRNPC IMMP1L PAM16 WDR27 MAP4K1 ARMCX5-GPRASP2 TRNT1 SPATA20 FYN BRAT1 SHC1 RNF10 TTC3 SYNGR2 TNS1 CNPY3-GNMT LEPR ZDHHC3 FLNA ANKRD11 TACC1 DAG1 PMM1 RGS3 SH3KBP1 SPIN1 ST6GAL1 DHRS7B LRRFIP1 MVB12A CTSB SRRM2 OGFOD2 PFDN5 NUP98 G6PC3 PDS5A PARP6 ADARB1 ZNF600 MIA2 MBNL1 TBL1X SUPT6H SRSF11 DCTD PHYKPL SNRPE DAP3 TBL1XR1 ZBTB1 CNOT2 DENND2B TCOF1 ACTN1 KIF22 UQCRH ZNF761 MKNK1 FBLN2 NSRP1 PKM ILF3 FNBP1 SH3BP1 YDJC ASCC2 ACTN4 RPL32 TMEM150A NIPA2 ARAP1

Column: 41467_2022_29400_MOESM9_ESM.xlsx-A5SS-GeneID; 41467_2022_29400_MOESM9_ESM.xlsx-A5SS-geneSymbol
Caption: adenocarcinoma (COAD), glioblastoma multiforme (GBM), liver hepatocellular carcinoma (LIHC), and stomach adenocarcinoma (STAD) (Fig. **6**)  Supplementary Data 6
Genes (232): BCL2L12 TCTN3 KREMEN1 ARL6IP4 MPDU1 CPNE1 GALNT7 TPM1 ATF6B UBE2O MMAB HTD2 UBXN6 MIB2 USF2 EHF BCL9 ALG1 TBC1D17 CIC ATP5MF APEX1 THYN1 CKB NOP16 FHOD1 ASL KYAT3 DMAC1 G6PC3 SLC50A1 PHKA2 ERMARD CCNL1 PLPP5 ZER1 DGKQ KIAA1191 RC3H1 POMGNT1 LMF2 RNASEH1 POMZP3 IDH3B EIF3B GAS6 TCIRG1 FKBP2 TMEM177 NOP56 MAGED2 PSME3 ELOF1 AUP1 TMEM184B BUD23 SP110 TLE1 MUC1 SIGMAR1 ATP5MC1 YIPF3 GTF3C1 REC8 DDX17 KAT6B COX6C FLNB TAPBP ZNF202 TMEM179B FAN1 POLD4 ARRB2 HYCC2 ZSCAN2 POLRMT RPL8 UQCRH SERPINB6 MOSPD1 B3GALNT1 GRB7 MTERF4 ARSA TSPAN17 FLNA TENT2 CMC2 PARP8 GON4L IMPDH1 DEDD2 BPNT1 DGLUCY MROH1 DLG1 ITPR3 TPM2 THAP8 NINJ2 OGDH ACD NAA35 EIF3K RAD51C GSTP1 IFRD2 MYL6 TRAPPC6A UBE2D3 FAM120AOS HMGN3 CNOT6 EML2 SLC52A2 ROBO3 CCDC24 ERLIN2 PQBP1 TNFSF13 ATG4D YPEL3 MPV17 RANGAP1 DIS3L2 SRRM2 SMARCC2 UGGT1 CRACR2B MARF1 CDK18 MAPK7 MEAF6 MDP1 ASNS SLC22A17 RECQL4 PTOV1 SEMA4B CYB5R3 SERHL2 ZNF79 TGIF1 TRMT2B ZNF335 SLC35B3 ZDHHC3 IDH3G LARP1 ITGB4 PACRGL MDC1 DMKN NEDD8-MDP1 INPP4A SCRIB TMEM9 TPRA1 LITAF AMPD2 MYO18A NDUFV1 ZMYM2 GLTPD2 ECHDC2 SFT2D2 FXYD5 SLC5A6 TTLL5 MINK1 PSMC3IP LTBP4 CTDSP2 ZXDC SMUG1 RPLP2 ACAP3 TSN ENDOV STAT6 IRF3 MLEC MFSD11 SNRPD3 PFDN5 PAXX RPL41 YJU2B DERPC PKD1 TMEM63B PPCS BOD1 DBI SLC27A4 BKGD UBL7 IL17RC ELP5 TRPM4 RNF181 NDUFS8 TMEM92 ACTR3B TMEM120A GPR137 PRDX1 SYNC GALK1 APC PDLIM7 BCS1L ZNF302 METTL23 DST ACSS2 NECAB3 INTS14 ACP1 FHIP1B SSR4 CALD1 STXBP2 NCBP2 TRIM13 MYEF2 ADPGK ARHGAP27 BCAR1 PGAM5 TRAPPC2L

Column: 41467_2022_29400_MOESM9_ESM.xlsx-A3SS-GeneID; 41467_2022_29400_MOESM9_ESM.xlsx-A3SS-geneSymbol
Caption: adenocarcinoma (COAD), glioblastoma multiforme (GBM), liver hepatocellular carcinoma (LIHC), and stomach adenocarcinoma (STAD) (Fig. **6**)  Supplementary Data 6
Genes (229): EXOSC8 TMEM120A AKT1S1 DPAGT1 PPIP5K1 TCTN3 TYK2 AKAP8L GPR137 GSN DPH7 USP33 POMGNT1 MICALL1 MAN2A2 ELF2 LYPLA2 STK36 MORF4L2 RABAC1 C1RL PFDN5 BTN3A1 KLC1 ITGB4 PMP22 ITPA ZNF555 GALNT7 DLG1 NDRG2 COPS6 RPL32 LAMA5 TSLIG3C USP35 ST6GALNAC6 SVIL ATP6V0A1 MAPK3 TRMT10A PCNP RNPEP CYP2D6 TNFAIP8L2-SCNM1 IFRD2 SBNO2 DAZAP1 SLTM FAM135A ADD1 CRACR2B CSAD CKB RNF40 MPPE1 ATP7B APH1A METRN GRIPAP1 PDLIM2 TNFRSF12A GSTZ1 MRPS33 USP39 DDX5 SCFD1 SETD4 ARFRP1 MRPL55 ELP2 MINDY1 TRAPPC2L ERBB2 PRXL2A GORASP2 MRPL24 MCM3AP TAF1D ZWINT TESK1 PLOD3 THBS3 TMC4 GMPPA TMEM218 HEXIM2 ZNF266 NEMP2 MUC1 REC8 HPS1 AKR1A1 SLC22A15 EML4 MVB12A PPP6R2 PGAM5 ALS2CL ULK3 POLRMT PHF21A AFMID RABGEF1 SLC2A8 GPX1 FBXO16 ZNF232 ADAP2 ZSCAN16 TKFC TRABD REX1BD ABHD14A-ACY1 TNRC6A SLC35B1 SMARCA1 FCGRT ZDHHC16 ZNF600 INTS13 MED11 TRNAU1AP RPLP2 CPT1B MTDH POGLUT1 PBX2 RINT1 PRRC2A PCIF1 HAUS4 RFC2 PARP10 AAAS AP1S2 MICALL2 NCOR2 MRPL20 ZNF326 RFXANK MYL6 FKBP2 KRT8 ENOSF1 TAOK1 CDADC1 IL32 TPRA1 PTOV1 TAF15 LASP1 SNX13 HSPG2 STXBP2 COQ8B PFKP MKNK2 IDH3B DCAF11 DENND6B HMGN3 EEF1B2 SUGP2 ZNF276 ABHD14B PDE4DIP SLC49A3 PROCR MAP4 TTLL3 PLEKHJ1 SEC24C PPP1R37 PPP1R12C BRD1 TIAL1 FDPS FAM3A RNPEPL1 IP6K2 SLC2A4RG TNIP1 RALGAPB MINK1 UFC1 ZNF384 SUMF2 BLTP2 PHF14 RC3H1 PPP1R35 REEP4 BCL2L2-PABPN1 HACL2 SMTN OGFOD2 SRPRA MLLT6 ACTMAP PKMYT1 VPS8 CRIP2 RARRES2 ZNF584 MTX1 ANKMY1 EIF4B ZDHHC23 RNF181 SLC44A2 AREL1 ISOC2 SLC16A5 NDUFV1 SSBP3 GNPAT MBD1 RER1 ARFIP2 DROSHA VCL PTS SDR39U1 MED24 ASL ALG3 MTMR11 ODF2

Column: 41467_2022_29400_MOESM9_ESM.xlsx-IR-GeneID; 41467_2022_29400_MOESM9_ESM.xlsx-IR-geneSymbol
Caption: adenocarcinoma (COAD), glioblastoma multiforme (GBM), liver hepatocellular carcinoma (LIHC), and stomach adenocarcinoma (STAD) (Fig. **6**)  Supplementary Data 6
Genes (275): TONSL LRP2BP FAR2 HMGN3 TMEM9 MST1 LRCH3 CYP2D6 MDN1 MADD SMARCD1 GRK6 PTMS MED6 DYM ENTPD6 ACAP1 MROH6 LYPLAL1 SLC25A40 RAB11FIP3 EPS15 ZMYM2 TRIM13 ZNF248 AFAP1L2 TRIO LIMA1 SCYL1 KIFC2 TPRA1 NRDC LRRC24 DNASE1L1 THYN1 RECQL4 TMEM63B FZR1 KBTBD2 TIMM10 PLCB2 BCKDHB MMP19 AGPS MAP3K14 MINK1 EXOC3L1 AGO4 METTL26 HPS1 ATPAF2 BBOF1 FIRRM DYRK1B TUBGCP3 XRCC3 SLC23A3 PLXNA3 SMAGP PDLIM7 RECQL5 SYNC CYBC1 CDKN2D PIK3R2 CDK18 BRD7 TNK1 NDRG2 TBC1D24 EIF3G GIGYF1 MICALL1 VPS28 GPATCH2L VPS41 VPS39 SMCHD1 LDHA MAP3K10 DHX37 ZNHIT1 MYH11 TMEM120A DENND6B ADGRL1 ACTG2 CUL9 COL4A2 TOR2A PPCS TIMM44 PLXNB3 NRBP2 CACNA2D2 ACAD11 HSPBP1 SFI1 L3MBTL2 SMYD4 R3HDM2 PLXNB1 FANCA NCSTN SIRT2 FAM135A TARBP1 RHOQ ZNF714 TMCO6 STAG3 SEPTIN4 OSGEP RGL2 VPS9D1 RNF213 VPS16 STRADA SNED1 CCNT2 SLC22A23 AP2A2 GRTP1 SGSM2 IL32 RELL2 GATD1 WHR1 MFSD11 LRRFIP1 PTK2B FN1 AP4B1 LYPLA1 ARAF PNISR CDK11A TBC1D10A PRKCSH GLTPD2 IL17RC ITGB4 SLC25A15 WDR1 UBAP2L REC8 KPNA5 IMMP2L IL11RA RNF44 SLC29A2 NPR2 GTF2IRD1 RAB5IF MXRA8 FLNA GSTP1 EMP2 DNASE1 MICAL1 BLOC1S1 SRPK3 GPALPP1 CC2D1A EEF1B2 TPM2 APBB3 METTL2B ATAD3A STYXL1 MMP24OS NDST2 NAXD DNMT3A UQCRH CSNK2A1 GK5 NEURL4 PRMT1 AMT CTNNB1 SUGP2 UBE4B VAMP1 FGFRL1 TPM1 LSS FHIP2B LIN37 ZNF692 RPLP0 LMTK3 MAMDC4 KMT2B CARD10 CCDC154 KRT8 ANO7 AP1S2 ANO8 INTS1 POMZP3 SMARCD3 PSMC3IP C6orf136 ZNF446 DDX39A BCS1L CRELD2 DNAJB12 ARFRP1 MYO19 WBP1 RPL12 MLST8 TAF4 FAM168B TBL3 NSUN5 FBXL22 TMEM150A CELF2 INPP5F TRAPPC12 CASKIN2 PMEL ATP5MJ NOP56 WDR19 HSPG2 SNUPN NOXO1 PLXNB2 RPL26 C1orf159 ACP1 AGER SNX19 NCAPH2 SBF2 IFT172 BBS1 HUWE1 C11orf98 GAREM1 ZPR1 RAB24 KAT2A PRPF3 CNTRL RABEPK RCOR3 SYNE2 PAQR6 TMEM219 SNX13 SLC25A3 MTFR1L ITGA7 SMTN LRATD2 APPL2 CPT1B NAPB TRIM25 B9D1 ULK2 SSNA1 DCTD ATAD5 DESI1 IL17RE TMEM175 DHX16 DUSP8

Column: 41467_2022_29400_MOESM12_ESM.xlsx-Figure2-gene; 41467_2022_29400_MOESM12_ESM.xlsx-Figure2-gene_1
Genes (5): WSB1 TPD52L2 RHBDD2 SSBP3 C8orf33

Column: 41467_2022_29400_MOESM12_ESM.xlsx-Figure4-gene
Genes (10): NSRP1 FMR1 TIAL1 HNRNPH1 AKAP17A TIA1 RBM4 RBM6 PRP4K SNRPB

Column: 41467_2022_29400_MOESM12_ESM.xlsx-Figure5-gene; 41467_2022_29400_MOESM12_ESM.xlsx-Figure5-Unnamed_22
Genes (5): LTBP1 HYCC1 APBB2 TBL1X CADM1

Column: 41467_2022_29400_MOESM7_ESM.xlsx-Sheet1-Gene_names
Caption: top DAP3-interacting proteins in both forward and reverse SILAC experiments (Fig. 3b; Supplementary data **4**)  Supplementary Data 4
Genes (816): ARPC2 NSUN5 NXF1 RRS1 NOP58 RPL23 UBA1 RPL23A PRDX2 CCDC86 METAP1 PRP4K RPL27 MRPL3 GPATCH4 ELAVL1 THRAP3 PDIA6 RSBN1 HNRNPR RPS25 ADARB1 RPL15 MAP7D1 ERI1 AP3S2 THOC2 RBM25 RBM34 HMGB1 TCOF1 DDX27 SF3B3 DHX37 SLC25A3 NOL12 RPL35A PA2G4 EIF6 RCC2 PARP1 NUDT21 RPLP1 TUBAL3 RPS2 SREK1 RPL38 MBD3 NOP53 TSLIG3B ZNF121 RPS8 TRMT6 HNRNPA0 HKDC1 BANF1 KRR1 RPP38 ANKZF1 PHB1 ALYREF IPO7 DDX18 ILF3 SRSF2 CAND1 DDX54 H1-2 PDIA5 PABPC4 SRP9 CSNK1A1 NAMPT CCT2 MCM5 RPS19BP1 RPL19 AP2A2 PRPF6 SFPQ TRMT10A GRN RPS6 CFAP20 TENT4B VRK2 SSRP1 AP2M1 TUFM PCMT1 EXOSC5 CLTC UPF2 MYH9 GMPS TWNK EEF1D SF3B2 TUBA4A EIF5B SNU13 NUDT16L1 CCT8 RPS13 CDC42 ACTG1 U2SURP DHX36 EPRS1 PACSIN3 DDX55 TOE1 PPIA VDAC2 SF3B5 SNRPC TMOD3 AHNAK ABCE1 GAR1 CAPRIN1 RPS29 RFC4 HNRNPM TEX10 PSMD6 YTHDC2 IGHMBP2 KRI1 MCU CPSF7 USP7 SNRPD1 THOC6 YWHAQ ASCC2 UTP3 PRPS2 PTPMT1 MRPS17 MSH6 SACK1G ZFC3H1 ZC3H15 NUFIP2 MTREX YBX2 MYO6 MRPL19 MATR3 PFKM ZC3HAV1 RBM14 CENPV H1-0 MYO1E SNRPB2 HSPA9 SLC3A2 MRTO4 SMARCE1 SERBP1 CKAP4 YWHAZ TRIM28 PHGDH HSP90AB1 PLRG1 KHDRBS1 ACTB NFIC RPF2 UPF1 DDX46 H1-5 RPS9 ATP5F1A ALDH18A1 AP2B1 RBM3 SCIN TNPO1 DDX10 ATP2A2 MRPS26 ZNF346 MEPCE RSBN1L PPP2R1A CAT MAP4 TJP2 SRSF7 RPS11 CCT6A COPB1 EIF2S1 FEN1 IARS1 DAPK3 NPM3 DDOST KTN1 TPM1 SSB HSPB1 NPM1 IGF2BP2 RPS27 GTF3C4 ACTR2 CDK12 SNRPD2 SF3B6 IGF2BP1 NONO SPATS2L EIF2AK2 ZCCHC8 RBM7 MECP2 CTCF MCM3 TCP1 SF3B4 SRM KRT18 NIFK MRPS5 RFC5 TBL2 BYSL STAU2 TXN PURB TRIP12 RPL5 HSPA8 ALPL ATXN2L RBBP4 ISG20L2 RPL18 GNL2 POLR1G PRRC2C RPS20 CORO1C EEF1G ZFR HDAC1 SLC25A11 TSR1 SF3B1 RFC3 HSP90AA1 RPL31 RPLP2 MYO5A NUCLEOLIN SRSF1 PTBP1 SRSF3 PRPF4 LRRFIP2 LIG3 RPS18 ZNF556 MAGED2 ARHGEF2 NGDN RPL8 PATZ1 NOP56 LRRC47 HADHB RPS17 CAPZB RRP1B RPP30 EXOSC3 PKM DICER1 CSE1L SNRNP70 USP36 RAI14 FLII RPS7 HSD17B10 PDS5B AP3D1 LDHB EXOSC6 C19orf53 RAN HP1BP3 ZNF331 RPL9 RAB7A EXOSC8 CCNK UTP25 PRKRA NEMF ESYT2 BCLAF1 USP39 ALPI EIF4B UGDH CEBPZ VARS1 STAU1 HNRNPU NUMA1 BRIX1 ZNF574 TECR RBBP7 SPOUT1 PYM1 AIMP2 ZNF512 IDH1 CPS1 RBMX CCDC124 PUF60 NUP205 STRAP MRPS35 AATF HDLBP SRPK2 COPA ELOC DDX5 RRBP1 FAM120A EIF2B4 NAA40 NOP2 RPL28 GLYR1 RPL34 RPS28 RPL7L1 DARS1 RPS14 RPL11 MAGT1 RHEB RAE1 LMNA RPL14 CSDE1 RPSA YWHAB AKAP17A NKRF FLNA TOP1 IMPDH1 MRPS22 VIRMA LGALS1 TYMS TOP3B HNRNPK NOM1 RPP40 AP2A1 ERH NHP2 HNRNPDL CLPB KIF23 H1-10 MRPS23 TRIM25 DIMT1 THAP12 RARS1 RPL12 TOP2B LARP4 TUBB KIF14 RPL22 NACA NCBP1 DHX15 ZNF316 NOP16 LUC7L2 MRPS27 RPS15A PAK1IP1 NOSTRIN MAP2K3 YBX3 MRPS16 GNL3 RUVBL1 UTP18 XRCC5 NMT1 EIF2S2 MCM6 MYO18A XRCC6 HNRNPAB TMPO PLEC SLC25A5 SRSF10 LUZP1 TRIM56 ATXN10 FAM111B ZNF638 RCL1 RPL32 EFTUD2 RBM28 SLC25A13 LARP7 MRPS34 RAB10 RPS5 CTPS1 EXOSC7 PRPF8 PCBP2 UBAP2L CMAS KPNA1 PSMC5 ABCF2 SRSF5 EXOSC10 MRPL46 SNRPA1 MRPL21 POP1 FAU RPL17 CDC73 GTF3C5 RRP8 DDX17 RACK1 BMS1 NARS1 HNRNPA2B1 APOBEC3C TPM4 RRP9 HMGA1 ZNF207 H1-1 CCDC137 RPS3A DNAJC21 PFKP SRP19 XPO1 SRSF6 PHB2 CFL1 ACIN1 LTV1 MTDH PRPF38B ATP5MG DDB1 ASNS DEK RPL35 RSL1D1 EXOSC4 LACTB RAB14 TARDBP WTAP DNAJA3 SUPT16H CHD3 SURF6 PGAM5 CIRBP TSLIG3A ATP5F1B RPL3 EBNA1BP2 PPP1CC CCT4 TUT7 KARS1 YBX1 SNRPE PPIB ENO1 SPTY2D1 CMSS1 SSBP1 NOLC1 MTHFD1 FARSA HSPA1A SMARCA4 NSD2 KIFC1 BBX NOL6 GTF2E2 CDC5L APRT HNRNPUL1 SAP30BP EMG1 CHLSN G3BP2 MOV10 RPN1 WDR3 MYL9 TRMT10C IGF2BP3 SRRM1 SRSF9 SMARCC2 RPL13 RPL7 ERCC3 RRP15 APTX DDX1 FUS KRT2 DAP3 C1QBP SRPK1 SRRM2 ILF2 TOP2A DDX56 EEF2 RAB8A SLC25A1 SLC1A5 YARS1 LUC7L3 CNBP SRPRB RRP12 LLPH PPA1 MCM7 LARS1 MYH10 BCAS2 MYO1B DDX47 MSH2 IQGAP1 GTPBP4 TUBB8 PPP1R12A FN3K ASS1 U2AF2 TUBA1B RFC2 ZNF622 SNRPA DHX16 IMPDH2 PRKDC VDAC1 KIF2C CDK13 POLRMT RPL6 KPNB1 CDK9 FARP1 EIF4A3 ALDOA DKC1 MRPS25 GCN1 PURA ATP5PO BUB3 ZBTB11 SRP14 GTPBP10 PKP3 RPL10 AHCY SERPINH1 EIF3F RPL10A LUC7L RBM39 ACAT1 PWP1 POLR1E TRIP13 GSTM3 PDCD11 NOP10 NMNAT1 DHX57 RPL36AL PRRC2A SON RTCB GANAB TUBB3 RPS4X NIP7 MYH14 PBRM1 FTSJ3 LBR DDX50 DNAJA2 U2AF1 GTF2H4 RPL27A CPSF6 HSPA5 DNAJC9 WDR74 EIF2A PRPF19 KIF2A H4C1 EXOSC9 ZNF629 UBTF LRRC59 KPNA4 VIM TDRD3 ACTN4 NUP42 XRN2 XPOT MYO1C SNRPF TMA16 AHCTF1 SRP72 SMARCA5 FXR2 RPL21 GEMIN5 MRPS18B GTF3C1 TRMT112 CCDC59 RUVBL2 SRBD1 FXR1 RPS15 DBN1 PSIP1 SRSF11 HNRNPL FBL PPAN SMARCC1 USP10 ZNF787 PHF6 HNRNPH2 AIMP1 DDX21 TAGLN2 DDX31 GTPBP1 DHX9 HNRNPD NFX1 FMR1 GAPDH SND1 PRDX6 PCBP1 RRP1 BOP1 HNRNPA3 EEF1A2 DRG1 MBNL1 ATP5F1C DDX6 CAPZA1 RPL7A RPL24 MKI67 CAD NAP1L1 LDHA RTRAF EXOSC2 DHX8 REPIN1 KNOP1 G3BP1 WDR36 ZC3H4 SAP18 COPE PRDX1 MRM3 ARID2 RFC1 RPL18A HSPD1 RPS19 SSR4 PES1 NSUN2 IPO5 NAT10 YWHAE BLM RPL36 PTDSS1 MPHOSPH6 METAP2 TRA2B RPS24 DDX52 NOC3L RPS12 FUBP3 RPS16 MRM1 SARS2 RBM19 RBM15 RPL30 C1orf35 CCT3 XPO5 SNRPD3 EXOSC1 YWHAG LIMCH1 PUM3 RIOX1 CHD4 SFN MRPS6 WDR82 RPL37A RBM10 PINX1 ARGLU1 ASPH SYNCRIP BUD13 TJP1 RPL29 FOLR1 TBL3 RPL4 VAPA MCM4 RPS23 RRP7A PPP1CB LRPPRC GFPT1 PNN DHX33 RPS3 STRBP RBBP6 DDX24 LYAR SART1 DHX30 WDR5 SRP68 TRMT61A SPATS2 LARP1 GRWD1 TTF1 ABCF1 ZCCHC3 GATAD2B SDAD1 HNRNPH1 GTF3C3 MPRIP MTA2 UTP15 RPS27A REXO4 YTHDF2 TWF1 CCT7 HNRNPF ELAC2 SNRNP200 MYBBP1A SLTM MACF1

Column: 41467_2022_29400_MOESM8_ESM.xlsx-SE-GeneID; 41467_2022_29400_MOESM8_ESM.xlsx-SE-geneSymbol
Caption: 6 causes an open reading frameshift and introduces a PTC on exon 8 (Fig. **5**)  Supplementary Data 5
Genes (48): MRTFA TOP6BL BMP1 NRP1 PHF14 BCL2L1 FAAH2 TTC23 SUGP2 KLHDC10 TBL1X STRIP1 GOLIM4 SLC25A17 CHID1 FAHD2A TPD52L1 CDC42BPA MAFK PGAP2 SANBR EFEMP1 ZNF354A ITGB3BP PAM LTBP1 PLA2G4B C21orf58 SDCCAG8 SLC35D4 APBB2 GALNT11 ZNF189 PDE10A RBM6 EXOC1 BIRC6 FAM114A1 CHDH CADM1 HYCC1 CENPK ADAM15 MAST2 RABGEF1 WAC MTDH NUMA1

Column: 41467_2022_29400_MOESM8_ESM.xlsx-MXE-GeneID; 41467_2022_29400_MOESM8_ESM.xlsx-MXE-geneSymbol
Caption: 6 causes an open reading frameshift and introduces a PTC on exon 8 (Fig. **5**)  Supplementary Data 5
Genes (10): PGAP2 LRP5 STEAP3 ZYG11A AHRR HMGN1 PPOX MPHOSPH9 ZNF266 TEAD1

Column: 41467_2022_29400_MOESM8_ESM.xlsx-A5SS-GeneID; 41467_2022_29400_MOESM8_ESM.xlsx-A5SS-geneSymbol
Caption: 6 causes an open reading frameshift and introduces a PTC on exon 8 (Fig. **5**)  Supplementary Data 5
Genes (11): SQSTM1 GMPPA C5orf22 TIA1 MDC1 SCARB1 BPHL ATXN2L HOOK2 FDPS TSN
